Gene lists read by software from the paper's tables and supplementary files (Rummagene). Names were converted to human gene symbols, whatever the organism studied; row order is not kept.

Genes (5): ACTB, DKK3, GAPDH, WNT16, WNT5A
Column: 41368_2022_Article_214.nxml--Target
Caption: WIF1, WNT16, WNT5A, and DKK3, the latter three of which have been validated (Table **2**)  Negative regulators of the canonical Wnt signaling pathwaySOSTWIF1WNTl6WNT5ADKK3

Paper: PMC9971210
